Paper: PMC5732961
Source: Rummagene, which extracts columns of genes from supplementary tables. Genes are given as human symbols even where the study used another organism, and not in the table's order.

Column: Table_2.XLSX-Sheet1-Unnamed_2
Caption: up to a 0.04-fold reduction after co-culture with LM1 (Figure 3B and Supplementary Table **S2**)  Click here for additional data file
Genes (386): AASDHPPT, ABRACL, ACAA1, ACADSB, ACO2, ACSL3, ACTR1A, ADH5, AHCY, ALDH16A1, ALDH18A1, ALDH2, ALDH3A2, ALDH9A1, ANO6, ANP32A, ANXA2, ANXA5, AP1G1, API5, APLP2, APMAP, APRT, ARF1, ARL1, ARL3, ARPC1A, ASNS, ATP1A1, ATP5F1B, ATP5PB, ATP5PD, ATP6V0D1, ATP6V1D, BANF1, BCL2L13, BID, BLMH, BLVRB, BRIX1, BUD31, CAB39L, CALM1, CALU, CAND1, CAPN2, CAPNS1, CAPZB, CAST, CCN1, CCT6A, CCT7, CD9, CDC37, CDIPT, CKAP4, CKB, CLIC4, CMBL, CMPK1, CNN3, CNOT12, COPE, COPG2, CORO1C, COX5A, COX5B, COX6B1, CPD, CPNE1, CSDE1, CSNK1A1, CSRP1, CTNND1, CTSC, CTSD, DDT, DDX21, DEK, DLAT, DUT, DYNC1LI2, ECHS1, EEF1B2, EEF2, EFTUD2, EHD2, EIF1, EIF1AY, EIF3K, ELAVL1, ELOC, ENO3, ESYT1, ETF1, ETFA, FBL, FDPS, FEN1, FKBP4, FLRT3, FUBP1, G3BP1, GALNT3, GBA1, GDI1, GDI2, GFM1, GLG1, GLO1, GLRX3, GMFB, GNA11, GOLT1B, GTF2I, H1-0, H2BC1, HADHA, HAT1, HDAC2, HEATR5B, HIGD1A, HINT1, HK1, HMBS, HMGCS1, HNRNPA3, HNRNPC, HNRNPD, HNRNPH1, HNRNPH3, HNRNPM, HNRNPR, HNRNPUL2, HSD17B10, HSD17B4, HSPA4, HSPA8, HSPA9, HSPE1, HSPH1, IDE, IDH2, IDH3B, IGF2BP1, ILF2, ILF3, IMPDH2, IPO5, ISOC1, JUP, KARS1, KDSR, KHDRBS1, KRT19, KRT8, LARP1, LGALS3, LMNA, LMNB1, LMO7, LONP1, LPCAT3, LRPPRC, LRRN4CL, LUC7L3, LUZP1, MACROH2A1, MAGOH, MANF, MAP1B, MATR3, ME1, MGMT, MGST3, MIF, MRPL40, MSN, MTCH2, MTHFD1, MTPN, MTREX, MYBBP1A, MYH10, MYH7, MYH9, MYO1E, NAE1, NAPA, NCAPD2, NCSTN, NDUFA9, NDUFB10, NDUFS3, NME2, NOC2L, NOL6, NONO, NOP56, NOP58, NT5C2, NUDC, NUDT21, NUDT5, NUP133, NUP210, OAT, OGDH, OSTF1, PABPC4, PACSIN2, PAFAH1B1, PCBP2, PCNA, PDAP1, PDHB, PDIA5, PEA15, PEG10, PFN1, PGAM1, PGD, PGK1, PGRMC1, PITPNB, PLS3, PNN, PNO1, PPA1, PPIA, PPIB, PPM1G, PPP1CC, PPP2CA, PPP2R1A, PPP2R2A, PPP6C, PRDX2, PRDX3, PREP, PRKAR2A, PRPS1, PSAP, PSIP1, PSMA1, PSMA2, PSMA5, PSMB1, PSMB3, PSMB4, PSMB5, PSMB7, PSMC1, PSMC2, PSMC3, PSMD2, PSPC1, PTGES, PTGES3, PUM3, PYGL, RAB11B, RAB21, RAB2A, RAB5B, RAB5C, RALY, RAN, RANBP1, RBBP7, RBM3, RBM8A, RCC1, RCN1, RDX, RECQL, REXO2, RPL11, RPL23, RPL27, RPL30, RPL35, RPL36, RPL4, RPL5, RPL6, RPL7, RPL8, RPLP1, RPLP2, RPS12, RPS18, RPS24, RPS5, RPS6, RRP9, RTCB, RUVBL1, S100A14, SAE1, SARNP, SCAMP1, SDF2, SEC61A1, SEC61G, SEC63, SEPTIN4, SEPTIN9, SERPINB5, SET, SF3A1, SF3B1, SF3B2, SLC25A3, SLC25A6, SMC3, SMS, SNRNP200, SNRPD2, SNRPD3, SNU13, SPR, SRM, SRRT, SRSF9, SSB, SSR1, STIP1, STRAP, STT3B, STXBP2, SUB1, SV2A, SWAP70, TACSTD2, TALDO1, TBCA, TCP1, TGM2, THOC2, THRAP3, TIMCC, TIMM13, TKT, TM9SF2, TMED10, TMED7, TMSB10, TOP1, TOP2A, TOP2B, TOR1AIP1, TPM2, TPR, TRAP1, TRMT112, TSNAX, TTLL12, TUBA1A, TUBB4B, TUFM, TXNL1, TYMS, UBAP2L, UBE2N, UBE2V2, UCHL3, UGDH, UGP2, UQCRB, VAMP2, VAPB, VARS1, VBP1, VDAC1, VDAC2, VDAC3, VKORC1L1, WASL, WDR12, XPNPEP1, XPO5, YARS1, YKT6, YWHAB, YWHAQ
